Paper: PMC11547244
Gene lists read by software from the paper's tables and supplementary files (Rummagene). Names were converted to human gene symbols, whatever the organism studied; row order is not kept.

Column: MOL2-18-2783.nxml-Table_2-Gene_symbol
Genes (29): AHSP, AK1, BPGM, CA2, CAPG, CAT, CCN2, EEF1G, EPB41, FABP7, FKBP1A, HBD, HPRT1, IL33R, MDH1, MMP3, PRDX1, PRDX2, RNH1, SH3BGRL, SOD1, STX7, TBCA, TJAP1, TXNDC17, TXNL1, USP14, YWHAE, ZYX
